Paper: PMC12110445
Source: Rummagene, which extracts columns of genes from supplementary tables. Genes are given as human symbols even where the study used another organism, and not in the table's order.

Column: cells-14-00704.nxml-Table_3-Unnamed_0
Genes (13): EGFR, FBXO5, GMNN, HSPA1A, HSPA6, HSPH1, ISG15, ITIH4, MAD2L1, MMP1, MMP13, SPP1, TGFB1
